Paper: PMC2386082
Source: Rummagene, which extracts columns of genes from supplementary tables. Genes are given as human symbols even where the study used another organism, and not in the table's order.

Column: msn071.nxml--Source_Gene
Caption: and that are likely to have generated transcriptionally active retrocopies in the human genome (**table 1**)  Gene Pairs Consisting of a Retrotransposed Gene and Its Source GeneNameCTAGE6GK2bGLUD2GSPT2LOC441046LOC440093HMG1L1bMORF4bNACA2PABPC3PAPOLBPDHA2RAB6CRPL10LTAF1LTRAM1L1MGC70870WDR21BWDR21CLDHAL6BDKFZp686D0972bBIRC8KLHL9PGK2bRANBP6RRAGATKTL2WDR42BbWDR5B
Genes (24): TKTL1, GUSB, LDHAL6A, HMGB1, DCAF8, NACA, RRAGB, ACTB, PAPOLA, RPL10, WDR5, PABPC1, TAF1, CTBP2, PDHA1, XIAP, PGK1, GK, TRAM1, MORF4L1, MIA2, H3-3B, DCAF4, RAB6A

Column: msn071.nxml--Unnamed_6
Genes (19): CTAGE6, TRAM1L1, RPL10L, RANBP6, KLHL9, LDHAL6B, TAF1L, DCAF4L2, GLUD2, NACA2, RAB6C, PAPOLB, TKTL2, WDR5B, PABPC3, RRAGA, PDHA2, GSPT2, DCAF4L1
